Source: Rummagene, which extracts columns of genes from supplementary tables. Genes are given as human symbols even where the study used another organism, and not in the table's order.

Genes (6): HMGCS1 AXL GAPDH ACAT2 FDFT1 HMGCR
Column: 42003_2023_5045_MOESM2_ESM.pdf-2-Gene
Caption: performed using SKOV3, a Mes-subtype OC cell line expressing high AXL levels (Supplementary Fig. **1a**)  Supplementary Information

Genes (446): TUBA4A GAS6 PDCD6 GIPC1 MRPS26 RPLP2 RNF213 OPA1 ATAD3A MRPS16 YBX3 NPM1 RPL14 SS18 HNRNPA3 CTSZ PRDX1 RPL7A CAD MRPS34 SNRPA SLC25A6 SLC16A1 RPS14 CCT3 TNRC6B YTHDF2 RTCB MCM3 RNMT JUP TAX1BP1 SLC7A5 PRDX3 TFG FAM120A PRMT5 TMEM33 TRIM25 H3-7 RPS12 LOXL2 RPL28 SLC25A3 PEF1 ELAVL1 MRPL15 SRSF10 RPL7 FUBP3 HNRNPH2 SERPINH1 PRDX6 MRPL37 SURF4 ARID1A SMARCE1 ILF2 RPS9 DDX1 MRPL20 MRPS25 SNRPD1 ANXA7 CTNND1 HSPA8 PDCD6IP COPB1 ZCCHC8 MRPL43 SYNCRIP PRDX4 RPS20 NUDT16L1 MRPS24 MYO1B IDH2 ALDH1A3 H1-10 STT3A DDX17 RPS15A HSPG2 CALCOCO2 SLC25A11 MRPL13 RPL13 SFPQ SEC24A RPL35 FASN RPS11 RPL11 FBL PCBP1 SMARCC1 PLOD2 MRPS5 HNRNPM RPL21 IARS2 IGF2BP3 RPS24 MRPS11 PRMT1 SLC25A1 RBMX EIF4A1 MRPS17 GAPDH SNX9 RPL15 TIA1 HNRNPH3 POLR2H CCT4 HNRNPUL2 GRN ESYT2 DAZAP1 SEC24B MRPL17 PURA EGFR MRPS28 MRPL44 OAT AGO1 DHX15 SLC25A13 MRPL4 SNRPD3 ITCH SEC61A1 MRPS31 DNAJC10 SNRPC SRSF9 RPS2 TSLIG3A AGO2 POLR2G CCT6A RPL13A RPL6 MOV10 NAGK SKIC8 HNRNPL PARP4 ZNF326 DDX5 MRPS21 AHCY PRPF39 MYO1C RPS8 MYBBP1A DHCR24 SSBP1 MRPS27 MRPS6 HNRNPDL RPS7 DNAJA1 HSPA5 RTRAF MRPS9 MCM7 GNL3 TNFRSF21 TRUB2 RPS18 PPIA KPNA2 PTBP1 DDX47 EWSR1 MRPL22 SLC25A5 SMARCD1 KPNA1 HNRNPA0 ATP5F1A ERAL1 MVP PHB2 MRPS22 MTREX MRPL38 VIM SMARCD2 TFRC RPL35A COPA ARFGAP1 SEC23B MRPL39 UPF1 TRA2B PABPC4 SRPRB RPL31 DDX21 EEF2 CAVIN1 EIF4A3 RPS25 SLC3A2 PTCD3 HNRNPD MRPS18B RPN1 ALDH18A1 FLNC IMPDH2 RPL5 SMARCA2 SERBP1 RPL17 RPL24 POLR2B ACAT1 PKM ARF4 H4C1 PCMT1 RPL22 PGAM5 ATP5F1B UGGT1 STAU2 RPS16 FKBP10 CSTF1 POFUT2 HNRNPAB KPNA6 RRBP1 RPL23 RPL29 IARS1 MRPL9 ARL1 HSPA9 CTTN CAV1 DHX30 MRPS18A RPS6 MATR3 RPL3 MRPS23 RALY EEF1G PALLD RPL36 EYA4 SF3B1 SQOR SNRPE POLR2C HNRNPK TUBB SF3B3 PFN2 UBAP2 DHX36 RPL12 RAN RPS4X RPL8 AXL SHMT1 GANAB EHD4 RPS23 MTERF3 ALDH1B1 VCP COPG1 PCBP2 TCP1 AKAP8 CARM1 XXYLT1 MYH9 PFKP DPF2 PLEC PPP2R1A CCDC80 HNRNPR HNRNPC SEC23A TNRC6A CLTC SMARCC2 HSP90AA1 MRPL1 RPL18A RPL9 TARDBP TRIM21 RPL18 PABPC1 LGALS3BP NCBP1 YBX1 GPRC5A NPEPPS HSPB1 HNRNPUL1 ATP2A2 TRNAU1AP RPS10 RPL30 SART3 FUS WRNIP1 HNRNPH1 YTHDF3 TUBA1B RPL4 MRPL21 HNRNPU SMARCA4 NUP155 RPL34 TIMM50 RPL32 SSR4 SEC24D HEXB AGO3 KPNB1 U2AF2 ACTL6A MCM6 PLOD3 SLC2A1 RSL1D1 HSPA1A AGL RUVBL2 TNPO1 PDPR GCN1 PHGDH RPN2 FUBP1 ILF3 HP1BP3 CPNE3 EFTUD2 IGF2BP2 BAG4 TECR TAF15 MRPS2 SRSF7 CFL1 TGFBR2 RARS1 RPS13 AHNAK CTNNB1 FLNA FKBP9 HADHB RPL19 GFPT1 YWHAZ SNRPD2 MRPS15 RCC1L DAP3 YTHDF1 ABCD3 KRT18 GCA RPS5 HSP90AB1 TUFM SEC24C HNRNPA2B1 EHD1 KHDRBS1 DHX9 TINAGL1 RUVBL1 ASPH MRPS35 RPL27 RBM7 PRKDC RPS19 ACTB SMARCB1 MRPL45 TUBB6 KHSRP NUCLEOLIN IDH3B TGM2 PSMC1 HSP90B1 RBM14 TIAL1 SRPRA CSE1L RPL10A HNRNPF ATP5F1C FASTKD2 RPS3A PSMD2 ANXA11 SNRNP70 RPS3 CHERP PKP3 MRPS7 MRPS10 ACOT9 GRB2 SLC1A5 HSD17B12 CNN3 LMNA RPL23A HSPD1 POLR2A UBAP2L RPL27A SLC25A24 CAND1 POLR2E PHB1 HACD3 PLOD1 XPO1 MRPL23 ZFR ARID1B MRPL19
Column: 42003_2023_5045_MOESM4_ESM.xlsx-Figure_5a-Gene_names
Caption: Supplementary Data

Paper: PMC10287694
